Paper: PMC11148542
Gene lists read by software from the paper's tables and supplementary files (Rummagene). Names were converted to human gene symbols, whatever the organism studied; row order is not kept.

Column: mcr-23-0265_supplementary_table_4_suppst4.xlsx-stable4-Supplementary_Table_4_Genes_deregulated_in_replicate_analysis_for_breast_cancer_patients_with_their_log-fold_change_values
Genes (249): CCN1 KRTAP5-1 MUC6 GIPR SYT5 KNL1 DUSP1 TMEM190 SLC29A4 HAS1 CPB1 DMKN GAS2L2 ABCA12 H2BC13 PRRT2 H4C5 CST6 MUCL1 GAL3ST2 RTBDN SPEF1 CDH22 CCNO TIMP4 RGL3 PYY SCN1A POMC TLCD3B H2AC7 CHRM3 UPK1A DSG3 OGDHL DCHS2 AREG CHGB RIMS4 MYO3A MAPK15 MYBPC1 TDO2 ANKFN1 PER1 C2CD4B PCDHA13 NR4A2 SLC6A4 GPD1 EGR4 GRB14 SEZ6L H3C10 FXYD1 ACHE RUNDC3A ARTN ADAMTS8 H2AC11 C1orf167 DMRTA1 FAM171B DSC3 TMEM145 BEX1 FAM178B PTPRCAP H2AC4 FOS CRISP3 GPT PLIN1 ACE2 CPLX2 DOK7 H4C3 PLEKHD1 H2BC11 RYR2 H2BC9 FABP7 DLGAP3 ADH1B DLX2 ELFN2 CLCA2 VWA5B2 MESP1 DNAH11 NGF COL19A1 SLC5A8 TMEM132E LEP CD7 CNTFR LY75-CD302 GLYATL2 DOC2A HORMAD1 H4C4 CD79A C11orf96 ENTREP2 NAGS H2AC12 G0S2 TDRD1 DUSP2 H3C13 PON3 HSD3B2 F7 H1-5 MZB1 CYP2A6 H2BC17 TAT CDK6 FABP4 H2AC14 GPR158 TCN1 PRKACB OTOGL OLFM4 H2BC14 KRT79 SRRM3 HPGD H2BC3 SLC7A11 SOCS3 TCF15 PLPPR3 H4C1 PIGR CSRNP1 SULT2B1 H3C6 IER2 H3C2 CACNA1H PIM1 DHRS2 RASD1 NEURL1 EGR3 SOX10 FFAR3 GZMM ASPNAT CEBPD CYP4Z1 SCGB3A1 MAPK4 OSM SLC12A1 ATP8A1 GRIK1 KYNU COCH ATG9B PHF21B SCN4A H2AC20 FOSB CALML5 CYP4F22 RGS7 SCGB1D2 PCDH10 EGR2 NR4A1 H3C8 RBP4 SAMD13 CORO6 CCR8 IGH ANGPTL8 SLC26A9 EGR1 NPR1 KRT6A CXorf49B PDIA2 IL6 LRTM2 CUX2 PNOC LRP2 AQP5 HCN2 HEPHL1 INSM1 DUSP9 H1-3 RGS1 ATF3 SOX6 JUNB PTGFR H3C3 ENTPD8 CDKN2A CCN6 PCSK1N CYP4F8 HGFAC GABRP FGF10 NSG2 FAIM2 ENHO CD3E EEF1A2 ZFP36 MLXIPL IMPG2 CYP2A7 MUC19 ARHGDIG H3C7 DCD GPR26 JUN DIO2 PCDH9 NR4A3 CDKN1C SLC7A10 BPIFB1 H2AC17 CALML3 PIP SLC22A31 KISS1R PGLYRP2 ADGRL3 ITGA7 CHRDL2 TDRD9 LRRC10B H3C1 LY6G6C C2CD4C CIDEC

Column: mcr-23-0265_supplementary_table_7_suppst7.xlsx-stable7-Supplementary_Table_7_Genes_de-regulated_between_various_time-points_during_surgery_in_HNSCC_Microarray_data
Genes (73): ASPG DUSP1 DPYSL3 LMCD1 TWIST1 POSTN WFDC5 MEDAG TSC22D1 KRT4 KLK14 S100A16 H2AC6 COLEC12 FUT3 TIMP1 TCIM CRNN ADIRF PPL SLPI TAGLN CTHRC1 RNASE7 SLC22A23 CLDN7 NABP1 PYCARD FBLN5 JUN KRT23 PRSS27 VCAN ASPRV1 FERMT2 SPP1 VIM LCE1A HES5 LCN2 CCL2 LCE2B CEACAM6 PPP1R15A BAIAP2L2 AURKA CCN2 GADD45B FOSB EGR1 LCE1C SCEL KIFC1 KIF20A SOCS2 GAS1 RGS1 FOS TENT5C DHRS9 RASD1 TNFAIP3 BHLHE40 KLF9 CCNA2 LCE1B IL6 ZFP36 CCN1 DLGAP5 GSDMA SPRY1 KRT78

Column: mcr-23-0265_supplementary_table_8_suppst8.xlsx-stable8-Supplementary_Table_8_Genes_included_in_qPCR_validation
Genes (42): OXTR COL5A1 MMP13 VEGFA LOX JUN NFKB1 MT2A FOSB CADM1 EGR1 CCL2 HIF1A NR4A2 ENO1 VIM KRT7 MMP9 JUNB SFRP4 MT1E RELB EDIL3 CDH2 FOS S100A4 NR4A1 ZFP36 SPP1 ICAM1 RELA PER1 TNF CDH1 TWIST1 COL11A1 AKT1 RGS1 AHNAK DUSP1 TXNIP CXCL8

Column: mcr-23-0265_supplementary_table_11_suppst11.xlsx-stable11-Unnamed_1
Genes (854): ESPN CPXM2 GPIHBP1 CRIP1 SVEP1 LRRIQ1 VAV2 H4C5 IFI6 COL9A2 NCF2 AMBP CLEC3A PI3 SULF2 ARHGDIG SOCS3 CHRDL2 SEMA3G SHISAL1 RGS4 RAB31 RELN IRS2 SHISA2 KRT19 MEDAG SOX6 KNDC1 AGR2 INSM1 CLCA2 SLC12A1 DCX AQP5 MGP GRB14 ROPN1 GPR26 CADM3 HSPB1 EPYC OXTR GLYAT PTPRCAP PGLYRP2 NFKBIZ LVRN KCNE4 H3C10 NFKBIE HEPH H3C13 CST5 ASPG GFRA1 H1-3 HSPB8 IL10 ITGAE SERPINF1 DUSP9 SPRY1 ICOS ACKR1 APOD CD3E CAPN13 FCGR3B CTLA4 HOXB3 FAT2 ABCC11 MSI1 B3GNT3 AOC3 FGFBP1 MYOC PLAC9 TRIM55 CCL21 OSR1 KRT5 FAM3D STEAP4 AQP7 PRSS23 PRAME SYT5 NRG2 PIP IFI27 LCE1B SPOCD1 AKAP5 MMP13 ACVR1C CHST8 SNCG MATN2 S100A7 C2CD4B SLC22A23 H2BC3 VWA5B2 THBS4 ATP6V0A4 FERMT2 MROH6 XDH PKP1 PLIN4 SDC1 NHERF1 SELP HMGCS2 GRIK3 CPB1 H2BC17 ELFN2 RAD18 SELE THBD H4C4 DPT CYP4F8 CFD HBB ACTL8 PRELP SDS CPZ TDRD9 KIF20A ARC F8A1 ANKRD30A C4A AK5 MEOX2 XRCC1 CCN6 NSG2 MMP11 OGDHL MMP10 CDSN PAQR5 PNMT CXCL14 KRT6B SRRM3 PRKAR2B BBOX1 S100A8 ASPNAT SFRP4 TBC1D9 SBSPON MFAP5 CEACAM5 CUL1 DLGAP3 MAOA CD274 RERGL AKR1C1 RERG SULF1 HSPB6 GPX3 HSD17B2 NPTXR ACE2 HP NGFR TNFRSF18 TNS4 FCN1 TIMP4 ACHE TSPYL5 MISP PALMD CEACAM6 LCE1C COCH MAPK8IP2 KLK6 GABRE SACK1D SYNDIG1 LY75 RGS7 H3C3 SPEF1 BNIPL TCF4 OLFM4 VIM CALML3 TACC1 GATA5 S100B SCGB3A1 SLC4A1 GRIK1 SLC26A9 ENTPD8 CPXM1 CAMP AKR1C3 CDKN2A HBG2 DVL1 LIF MMP7 FOXQ1 TAT BHLHE40 RAD51 ZBTB16 SULT4A1 PLEKHD1 LAD1 IRX4 HCN2 HORMAD1 ATP1A2 GNG11 PADI2 ADAM33 TMEM132C PEG10 F7 LRTM2 CCNB1 TF KAT2A KLK7 SLC34A2 EGR4 UNC5C ITIH5 C3 IGF2 CTHRC1 CACNA1H DNAH11 VNN2 SGPP2 H2AC4 DUSP2 CDH22 GLYATL2 GRIN2D AREG S100A7A CCNO S100P CD52 GALNT15 SLC27A6 BHLHA15 CLEC3B ALB ITGBL1 COMP LRRN1 ADM2 C2CD4C ABCA3 GZMM HDAC4 SEC14L2 PLA2G2D AMOT SOD3 GBP5 COL17A1 MAB21L4 WNK4 DNER GRM4 TMEM61 CLEC5A SDK2 IGH CHST1 ANKFN1 TRHDE H3C7 TNC TFF1 CIDEA BMP8A CPLX2 SCUBE3 DGAT2 LTF DIO2 PIK3CG ELOVL2 MAOB PCDHA13 FGFBP2 VWF MESP1 LMCD1 PRR15 EPPK1 BPIFB1 SEZ6L CALML5 SCGB1D2 B4GALNT3 RBX1 H2BC11 TRAF3 CES3 COL6A6 SAA2 TSPAN1 ADAMTS1 TACSTD2 RYR2 CD53 REL GPD1 HTRA3 FBN3 ATP13A5 FAM178B PTGFR APOLD1 H2AC7 DSG3 CRYAB TP63 ADAMTS5 BLK PHF21B H2AC14 ABCA8 SNAI3 NR4A3 TM7SF2 CBS CXCL9 GALNT5 ADH1C HBA2 CCNP BSPRY FPR3 ITGB2 CCL28 KRT79 COL19A1 LRP1B AKR1C2 LRP2 C11orf96 KCNF1 HBEGF SECTM1 WFDC5 STEAP1 TGFBR3 HES5 TMEM145 IGLL5 SLC19A3 PCOLCE EDIL3 KLHL31 CACNG4 TWIST2 PARD6B CD177 IMPG2 KLK10 DEGS2 KRT4 PIK3C2G PLEK2 ABCA12 SCN1A H1-5 DNASE1L3 IQGAP3 RARRES2 CTNND2 SLC7A10 GABRP TLCD3B UBD REEP2 MAPK4 CACNA1B FUT3 ADCY5 TENT5C H2BC13 LPL CCR8 TMPRSS4 PYY IRX1 LCE1A CYP27B1 CES1 LMTK3 AGTR1 NFKB1 HES2 IFI30 C7 IGFN1 CDO1 ADIPOQ SLC44A4 CGN RPS17 MUC5B GPR158 NTN4 C14orf180 PCK1 LGR6 SPINK5 EPCAM TFAP2B FBXO6 CILP2 H2BC9 KLK5 MFAP2 ZMYND10 MXRA5 CCDC3 OTOGL DCD H2AC12 NECTIN4 CDKN3 ANKRD30B GPC3 FAM171B SCGB2A2 PROM1 PROM2 FBLN5 TDRD1 PON3 TTC39A ME1 MATK KRT81 RGS16 HGFAC SOX10 TCN1 SAC3D1 KLF2 MYO3A ITGB3 HSD3B2 KIF12 FXYD1 CXorf49B RUNDC3A GJB2 FOLR2 CELSR1 OLR1 PDK4 SNAI1 SPON2 SAA1 CORO6 GPT FOXI1 MMP9 DCN ADAMTS8 GAS2L2 PIGR CSRNP1 DHRS2 ASS1 JCHAIN SLC7A2 CDH2 LAMA1 KIFC1 FBXL16 SLC27A2 MYO5B H3C1 ACTG2 GAL3ST2 SNPH EBF1 MST1R SIK1 CA3 HGD MYBPC1 TMEM190 RARRES1 H4C1 POMC GIPR TCF15 SLC2A4 EEF1A2 H3C2 SEMA3D CCL3 BGN OBP2B BAIAP2L2 CAMK2B TSPAN7 TFF3 ATP2C2 FFAR3 CASP14 KRT17 FBLL1 PTK6 IGSF21 ST6GALNAC2 SDR16C5 CD7 FHL1 NPTX2 SETD2 RAC1 PTN RNASE7 SOCS1 CAPN6 F13A1 SCN2B ATG9B ADH1B MT2A CHRM3 LIPE MAFG NEURL1 APCDD1L IGSF9 MUC16 FDCSP C1QL2 SRARP DDAH1 CDK6 CYP2A7 ATP8A1 SLC5A1 SFN SGCG GLDC IDH1 FABP7 ARSI WEE2 RGL3 PCDHB8 PCSK1N PRSS27 SLC25A18 TNXB TNFSF4 GAS1 CHRDL1 CYP4F22 ISG15 GATA3 CITED4 PTGDS CFB DOK7 ACADL DHRS9 HSPB7 MMRN1 ADGRB1 DCHS2 CIDEC KIF26B NANOS1 CXCL8 H2BC14 RAMP3 SOX17 TRH ZBTB18 BEX1 MZB1 MUC19 SIGLEC15 AGT CHGB AMN CYP4B1 ALOX15B SCEL LRRC10B KLK11 TMEM125 TMEM74B RASD1 PKP3 SLPI INAVA H4C3 PLIN5 TICAM1 CA4 PLIN1 SLC6A14 CNN1 SERPINB5 TTC9 SLC5A8 NRCAM KNL1 NAGS LCN2 FNDC1 FMO2 IL18 TMEM132E CST6 TWIST1 TRIM59 WIF1 RBP4 PRND OSM HCAR2 PTPRT BMP7 TDO2 DLGAP5 ANGPTL8 ETV4 ROPN1B MLXIPL KRT86 VIPR2 KCNH2 AZGP1 ACACB CHIT1 PI15 S100A9 BCL2A1 GATA2 CILP BTNL9 NKAIN1 IL1B SFRP2 TPSB2 CUX2 KLB PLPPR3 RHPN1 MEX3A DSG1 FAIM2 PLP1 RHBDL1 SYT12 RTBDN SETMAR CDH3 H2AC11 MAPK15 CCNA2 APLP1 ACAN DOC2A KYNU HRAS IER2 CRNN ENHO NELL2 ALPL C16orf89 LAMC2 DTX3 PRRT2 KRT16 SLC7A8 PI16 PLA2G2A C1orf167 RIMS4 ELN PCDH18 SCGB2A1 SCUBE1 EFHD1 H3C8 CYP2A6 PLEKHS1 SCCPDH NABP1 WNT2 AVPR1A COMMD1 CTSG PGAP3 KRT6A LRRC26 DMRTA1 LCE2B ADAMTS4 MUC6 CLDN4 TMEM37 FOXM1 CD300LG HAPLN1 TLR1 MX1 FADS2 S100A14 ARHGAP28 SLIT3 PCDH9 TMPRSS2 RASSF6 CKS2 H2AC20 PPP1R1B ADCY2 TINCR IL10RA BARX2 TSC22D1 PYCARD CRABP1 C1orf116 HBA1 DPYSL3 HSD11B1 KRT14 CLDN8 PPP1R1A SLC6A4 CHI3L1 SERINC2 SULT2B1 MUCL1 NPR1 TRARG1 SLC22A31 BAMBI ECRG4 CYP4Z1 AURKA SIX1 TRIM29 CRTAC1 ADAMDEC1 PCOLCE2 CLDN7 PLEKHG4B LY6D AQP9 ENTREP2 LY6G6C STAC2 SCN4A ASPRV1 HSPA1A POTEE SCARA5 SLC39A8 ELF5 CRACD PADI3 KRT78 SACK1H LRRC15 COL14A1 SHROOM3 POSTN ACTN1 GLB1L2 MYBL2 COL22A1 FOXA1 CXCR1 CHRD CNTFR SAMD13 H3C6 ALDH1L1 ITGB6 PRKACB WFDC2 AKR7A3 TREM2 S100A16 LEP GRIN2C PLAU FGF10 PNOC TMC5 ADGRL3 LTBP2 GSDMA VDAC1 KLK14 FOLR1 IL20 FCGBP SLC7A11 LARGE2 ALDH3B2 KRT23 NPY1R CAPN8 VTCN1 SYT13 DLX2 CHI3L2 CRISP3 PTPRQ LMO3 PPL MYEOV RDH10 ADCY1 HEPHL1 G0S2 GALNT6 DMKN RSPO3 C2CD4A SYNGR3 SLC28A3 CXCL10
